Source: Rummagene, which extracts columns of genes from supplementary tables. Genes are given as human symbols even where the study used another organism, and not in the table's order.

Genes (10): C6, C12orf57, C4A, C3, C7, C5, RLN2, F2, C9, F3
Column: mmc2.pdf-20-Name

Genes (12): RLN2, C5, C12orf57, HSPB8, C3, C4A, PSMD1, C6, C7, C9, C2, HM13
Column: mmc2.pdf-22-Name

Paper: PMC11318567
